Paper: PMC10197415
Gene lists read by software from the paper's tables and supplementary files (Rummagene). Names were converted to human gene symbols, whatever the organism studied; row order is not kept.

Column: 12920_2023_1538_MOESM1_ESM.xls-Sheet1-Table_S1_307_Aging-related_genes_obtained_from_the_literature
Caption: GBM patients were sourced from the Cancer Genomic Map TCGA database (https://portal.gdc.cancer.gov/) (n = **1**)  Additional file 1. Table S1: 307 Aging-related genes
Genes (306): A2M ABL1 ADCY5 AGPAT2 AGTR1 AIFM1 AKT1 APEX1 APOC3 APOE APP APTX AR ARHGAP1 ATF2 ATM ATP5PO ATR BAK1 BAX BCL2 BDNF BLM BMAL1 BMI1 BRCA1 BRCA2 BSCL2 BUB1B BUB3 C1QA CACNA1A CAT CCN2 CCNA2 CDC42 CDK1 CDK7 CDKN1A CDKN2A CDKN2B CEBPA CEBPB CETP CHEK2 CISD2 CLOCK CLU CNR1 COQ7 CREB1 CREBBP CSNK1E CTF1 CTNNB1 DBN1 DDIT3 DGAT1 DLL3 E2F1 EEF1A1 EEF1E1 EEF2 EFEMP1 EGF EGFR EGR1 EIF5A2 ELN EMD EP300 EPOR EPS8 ERBB2 ERCC1 ERCC2 ERCC3 ERCC4 ERCC5 ERCC6 ERCC8 ESR1 FAS FEN1 FGF21 FGF23 FGFR1 FLT1 FOS FOXM1 FOXO1 FOXO3 FOXO4 GCLC GCLM GDF11 GH1 GHR GHRH GHRHR GPX1 GPX4 GRB2 GRN GSK3A GSK3B GSR GSS GSTA4 GSTP1 GTF2H2 H2AX HBP1 HDAC1 HDAC2 HDAC3 HELLS HESX1 HIC1 HIF1A HMGB1 HMGB2 HOXB7 HOXC4 HRAS HSF1 HSP90AA1 HSPA1A HSPA1B HSPA8 HSPA9 HSPD1 HTRA2 HTT IFNB1 IGF1 IGF1R IGF2 IGFBP2 IGFBP3 IKBKB IL2 IL2RG IL6 IL7 IL7R INS INSR IRS1 IRS2 JAK2 JUN JUND KCNA3 KL LEP LEPR LMNA LMNB1 LRP2 MAP3K5 MAPK14 MAPK3 MAPK8 MAPK9 MAPT MAX MDM2 MED1 MIF MLH1 MSRA MT-CO1 MT1E MTOR MXD1 MXI1 MYC NBN NCOR1 NCOR2 NFE2L1 NFE2L2 NFKB1 NFKB2 NFKBIA NGF NGFR NOG NR3C1 NRG1 NUDT1 PAPPA PARP1 PCK1 PCMT1 PCNA PDGFB PDGFRA PDGFRB PDPK1 PEX5 PIK3CA PIK3CB PIK3R1 PIN1 PLAU PLCG2 PMCH PML POLA1 POLB POLD1 POLG PON1 POU1F1 PPARA PPARG PPARGC1A PPM1D PPP1CA PRDX1 PRKCA PRKCD PRKDC PROP1 PSEN1 PTEN PTGS2 PTK2 PTK2B PTPN1 PTPN11 PYCR1 RAD51 RAD52 RAE1 RB1 RECQL4 RELA RET RGN RICTOR RPA1 S100B SDHC SERPINE1 SHC1 SIN3A SIRT1 SIRT3 SIRT6 SIRT7 SLC13A1 SNCG SOCS2 SOD1 SOD2 SP1 SPRTN SQSTM1 SST SSTR3 STAT3 STAT5A STAT5B STK11 STUB1 SUMO1 SUN1 TAF1 TBP TCF3 TERF1 TERF2 TERT TFAP2A TFDP1 TGFB1 TNF TOP1 TOP2A TOP2B TOP3B TP53 TP53BP1 TP63 TP73 TPP2 TRAP1 TRPV1 TXN UBB UBE2I UCHL1 UCP1 UCP2 UCP3 VCP VEGFA WRN XPA XRCC5 XRCC6 YWHAZ ZMPSTE24

Column: 12920_2023_1538_MOESM2_ESM.xls-Sheet1-Table_S2_The_coefficients_of_the_calculation_formula_for_the_risk_score
Caption: To identify modules relevant to clinical features, we utilized the data of **2**  Additional file 2. Table S2: The coefficients of the calculation formula for the risk score
Genes (13): CLU EGF ERCC2 FOXO4 HSPA1A HSPA1B MAPT PON1 PPARA SP1 STAT3 TFAP2A VCP
